Paper: PMC12368104 (part 1 of 2)
Gene lists read by software from the paper's tables and supplementary files (Rummagene). Names were converted to human gene symbols, whatever the organism studied; row order is not kept.

Column: 41698_2025_1085_MOESM2_ESM.xlsx-Table_S3-Supplementary_Table_3_The_marker_genes_of_neutrophil_subclusters_in_16_PDAC_tissues_and_3_adjacent_normal_pancreas_samples
Genes (1258): ABCA1, ABCG1, ABHD2, ABTB1, ACAA1, ACAP1, ACAP2, ACOX1, ACSL1, ACSL4, ACTB, ACTG1, ACTN1, ACTR2, ACTR3, ADAM19, ADAM8, ADAR, ADD3, ADGRE2, ADGRG3, ADM, ADPGK, AFF1, AFF4, AFTPH, AGO4, AGTPBP1, AGTRAP, AHCTF1, AIF1, AKAP13, AKNA, ALDOA, ALOX5, ALOX5AP, ALPK1, ALPL, AMPD2, ANKRD12, ANKRD13A, ANKRD44, ANP32A, ANPEP, ANXA1, ANXA11, ANXA3, APAF1, APBB1IP, APLP2, APMAP, APOBEC3A, APOL2, APOL6, AQP9, ARAP1, ARF5, ARG1, ARHGAP15, ARHGAP18, ARHGAP25, ARHGAP26, ARHGAP27, ARHGAP30, ARHGAP4, ARHGAP45, ARHGAP9, ARHGDIA, ARHGDIB, ARHGEF2, ARHGEF40, ARID1A, ARID3A, ARL6IP5, ARPC1B, ARPC3, ARPC4, ARRB2, ARRDC3, ASAH1, ASAP1, ASH1L, ATF4, ATF6, ATG3, ATM, ATP11B, ATP2A3, ATP2B1, ATP5F1E, ATP5MJ, ATP6V0B, ATP6V0E1, ATP6V1A, ATP6V1B2, ATP6V1E1, ATP6V1F, ATP6V1G1, ATXN1, B2M, B3GNT5, B4GALT5, BACH1, BASP1, BAZ1A, BAZ2A, BAZ2B, BCL2A1, BCL3, BCL6, BEST1, BHLHE40, BID, BIN2, BLTP1, BMP2K, BNIP2, BNIP3L, BOD1L1, BRD2, BRI3, BSG, BST1, BTG1, BTG2, BTN3A1, BTN3A2, BZW1, C16orf54, C19orf38, C1orf162, C1orf56, C3AR1, C5AR1, C6orf62, C9orf72, CAB39, CALHM6, CALM1, CALM2, CAMK1D, CAMK2G, CAMKK2, CANX, CAP1, CAPZB, CARD16, CARD8, CARS2, CASP1, CASP4, CASP8, CAST, CCDC71L, CCDC88B, CCL4, CCM2, CCND3, CCNDBP1, CCNH, CCNI, CCNL1, CCPG1, CCR1, CCRL2, CD14, CD164, CD300A, CD302, CD37, CD44, CD46, CD53, CD55, CD58, CD59, CD63, CD68, CD69, CD74, CD83, CD9, CD93, CDA, CDC42EP3, CDC42SE1, CDC42SE2, CDKN2D, CEBPD, CELF2, CEP170, CEP63, CFD, CFL1, CFLAR, CFP, CHCHD2, CHD1, CHD2, CHD9, CHMP4B, CHMP5, CIB1, CKAP4, CLCN7, CLEC2B, CLEC4A, CLEC4D, CLEC4E, CLEC7A, CLIC1, CLK1, CMIP, CMTM2, CMTM6, CNN2, CNPY3, CNTNAP3, CORO1A, COTL1, COX8A, COXFA4L3, CPD, CPPED1, CPQ, CR1, CREB5, CREBRF, CREM, CRISPLD2, CRLF3, CSF2RB, CSF3R, CSGALNACT2, CSK, CSNK1A1, CSNK1G2, CSRNP1, CST3, CST7, CSTA, CSTB, CTBS, CTDSP1, CTSC, CTSD, CTSS, CTSZ, CUX1, CXCL16, CXCL8, CXCR1, CXCR2, CXCR4, CYB5R4, CYBA, CYBB, CYBC1, CYFIP2, CYLD, CYP4F3, CYRIA, CYRIB, CYSTM1, CYTH4, CYTIP, DAD1, DAPK2, DAPP1, DARS1, DBNL, DDIT3, DDIT4, DDX17, DDX3X, DDX5, DDX60, DDX60L, DEDD2, DEF6, DEFA3, DEK, DENND10, DENND3, DGAT2, DHRS7, DICER1, DNAJA1, DNAJB1, DNAJC3, DOCK2, DOCK4, DOCK5, DOCK8, DOK3, DPEP2, DRAP1, DSC2, DSE, DTX3L, DUSP1, DUSP11, DUSP12, DUSP2, DUSP6, DYNC1LI1, DYNLL1, DYSF, E2F3, ECE1, EEF1A1, EFHD2, EGR1, EGR3, EHBP1L1, EHD1, EIF1, EIF1AY, EIF2AK2, EIF2S3, EIF4A1, EIF4A2, EIF4A3, EIF4E3, EIF4G2, EIF5, ELF1, ELL2, ELOVL5, EMB, EML4, EMP3, ENO1, ENTPD1, EPB41, EPSTI1, ERBIN, ERGIC1, ERICH1, ERO1A, ETF1, ETS2, ETV6, EVI2A, F11R, F5, FAM107B, FAM50A, FAM8A1, FAR1, FAS, FAU, FBXL5, FCAR, FCER1G, FCGR1A, FCGR2A, FCGR2B, FCGR3A, FCGR3B, FCGRT, FCN1, FERMT3, FES, FFAR2, FGD3, FGD4, FGL2, FGR, FKBP1A, FKBP5, FKBP8, FLNA, FLOT1, FLOT2, FNDC3B, FNIP1, FOS, FOSB, FOSL2, FOXO3, FPR1, FPR2, FRAT1, FRAT2, FTH1, FTL, FURIN, FUS, FYB1, FYB2, G0S2, G3BP2, G6PD, GABARAP, GABARAPL1, GABARAPL2, GADD45B, GAPDH, GAPT, GAS7, GBE1, GBP1, GBP2, GBP4, GBP5, GCA, GCC2, GIMAP4, GK, GK2, GLIPR1, GLIPR2, GLT1D1, GLUL, GMFG, GMIP, GNAI2, GNAQ, GNAS, GNB1, GNB2, GNG10, GNG2, GNPDA1, GPBP1, GPCPD1, GPR155, GPR65, GPSM3, GPX1, GPX4, GRAMD1A, GRINA, GRK2, GRK6, GRN, GSN, GSTK1, GSTO1, GTF2I, GUK1, GYG1, H2AC6, H2AZ1, H3-3A, HCAR2, HCK, HCLS1, HCST, HEBP2, HECA, HELZ2, HERC5, HEXIM1, HIF1A, HIPK3, HK2, HK3, HLA-A, HLA-B, HLA-C, HLA-DRA, HLA-E, HLA-F, HMGB2, HNRNPA2B1, HNRNPA3, HNRNPC, HNRNPF, HNRNPH1, HNRNPH3, HNRNPU, HPCAL1, HRH2, HSH2D, HSP90AA1, HSP90AB1, HSPA1A, HSPA6, HSPBP1, HYCC2, ICAM1, ICAM3, IDS, IER2, IER3, IER5, IFI16, IFI35, IFI44, IFI44L, IFI6, IFIH1, IFIT1, IFIT2, IFIT3, IFIT5, IFITM1, IFITM2, IFITM3, IFNAR2, IFNGR1, IFNGR2, IFRD1, IGF2R, IGSF6, IK, IKBIP, IKZF1, IL13RA1, IL16, IL17RA, IL18R1, IL18RAP, IL1B, IL1R2, IL1RAP, IL2RG, IL4R, IL6R, IMPDH1, INKA2, INPP5D, IQGAP1, IQGAP2, IQSEC1, IRAG1, IRAG2, IRAK1, IRAK3, IRF1, IRF2, IRF2BP2, IRF7, IRS2, ISG15, ISG20, ITCH, ITGAM, ITGAX, ITGB2, ITM2B, ITPK1, ITPR2, IVNS1ABP, JAK3, JAML, JARID2, JDP2, JMJD1C, JOSD1, JPT1, JUN, JUNB, JUND, KAT6A, KATNBL1, KCNA5, KCNJ15, KCNJ2, KCTD12, KDM2A, KDM3A, KDM5A, KDM6B, KDM7A, KIAA0040, KIAA0319L, KIF13A, KIF1B, KIF5B, KLF13, KLF2, KLF3, KLF6, KLF7, KLHL2, KMT2C, KMT2E, KPNA4, KPNB1, KRAS, KREMEN1, KRT23, LAMP1, LAMTOR1, LAMTOR4, LAMTOR5, LAPTM5, LAT2, LBR, LCP1, LCP2, LDHA, LENG8, LGALS3, LGALS9, LILRA2, LILRA5, LILRB3, LIMD2, LIMK2, LIMS1, LITAF, LMBRD1, LMNB1, LPAR2, LPCAT1, LPCAT2, LPGAT1, LPIN2, LRCH4, LRG1, LRP10, LRRC25, LRRFIP1, LRRK2, LSP1, LST1, LTA4H, LTB, LTB4R, LY96, LYN, LYSMD2, LYST, LYZ, MACF1, MACROH2A1, MAN1A1, MAP1LC3B, MAP2K3, MAP3K1, MAP3K11, MAP3K2, MAP3K3, MAP4K4, MAP7D1, MAPK1, MAPK14, MAPK3, MAPKAPK2, MARCKS, MARCKSL1, MARK2, MAST3, MBNL1, MBOAT7, MBP, MCEMP1, MCL1, MCTP2, MDM2, MDM4, MEF2A, MEFV, MEGF9, METTL9, MGAM, MGAT1, MIDN, MIER1, MIF, MIMS1, MKNK1, MKNK2, MLF2, MME, MMP25, MMP9, MNDA, MORC3, MPEG1, MPHOSPH8, MPP1, MPZL3, MS4A6A, MSL1, MSL3, MSN, MSRB1, MTHFS, MVP, MX1, MX2, MYADM, MYD88, MYH9, MYL6, MYLIP, MYO1F, N4BP1, N4BP2L2, NABP1, NACA, NAGK, NAIP, NAMPT, NAPA, NARF, NBEAL2, NBN, NBPF10, NBPF15, NCF1, NCF2, NCF4, NCOA1, NCOA4, NDRG1, NEDD9, NFAM1, NFAT5, NFE2, NFE2L2, NFIL3, NFKB2, NFKBIA, NFKBIZ, NHERF1, NIBAN1, NIN, NINJ1, NIPBL, NLRP12, NMI, NOP10, NOTCH1, NOTCH2, NPC2, NPL, NQO2, NR4A2, NRBF2, NSFL1C, NSMAF, NT5C3A, NUB1, NUFIP2, NUMB, NUP214, NUP58, OAS1, OAS3, OASL, OAZ1, OAZ2, OGA, OGFR, OGFRL1, OLR1, ORAI2, OSBPL8, OSCAR, OSM, OST4, P2RY13, P4HA1, PABPC1, PACSIN2, PADI2, PADI4, PAG1, PAK2, PAPOLA, PARP10, PARP14, PARP8, PARP9, PBX2, PBXIP1, PCNX1, PDCD4, PDE4B, PDXK, PELI1, PER1, PFKFB3, PFKFB4, PFN1, PGAM1, PGD, PGGHG, PGK1, PGLYRP1, PGS1, PHACTR1, PHC2, PHF12, PHF20L1, PHF21A, PHOSPHO1, PIAS1, PICALM, PIK3AP1, PIK3CB, PIK3CD, PIK3R5, PIM1, PIP4P2, PISD, PITPNA, PJA2, PKM, PKN2, PLAU, PLAUR, PLBD1, PLCB2, PLEK, PLEKHB2, PLIN2, PLIN3, PLK3, PLP2, PLSCR1, PLXDC2, PLXNC1, PNISR, PNPLA2, PNRC1, POLR2A, POR, PPDPF, PPIF, PPP1CA, PPP1CB, PPP1R10, PPP1R12A, PPP1R15A, PPP1R15B, PPP2R5A, PPP3R1, PPP4R1, PPP4R2, PPT1, PRDX5, PRELID1, PREX1, PRKAR1A, PRKCB, PRKCD, PRKDC, PRMT2IP, PROK2, PRRC2C, PSAP, PSD4, PSMA7, PSMB3, PSMB8, PSMB9, PSME1, PSME2, PSTPIP1, PTAFR, PTBP3, PTEN, PTGES3, PTGS2, PTK2B, PTMA, PTPN12, PTPN6, PTPRC, PTPRE, PTPRJ, PTTG1IP, PXN, PYCARD, PYGL, QKI, QPCT, R3HDM4, RAB11FIP1, RAB14, RAB18, RAB1A, RAB21, RAB24, RAB27A, RAB31, RAB32, RAB3D, RAB5A, RAB5C, RAB5IF, RAB7A, RABAC1, RAC1, RAC2, RAD21, RALB, RALBP1, RALGDS, RANBP2, RAP1A, RAP1B, RARA, RASGRP2, RASGRP4, RASSF2, RASSF3, RASSF5, RBCK1, RBL2, RBM23, RBM25, RBM39, RBM8A, RBP7, RBPJ, RCSD1, REL, REPS2, RERE, RESF1, RFFL, RFLNB, RGL4, RGS14, RGS18, RGS19, RGS2, RGS21, RGS22, RHOA, RHOG, RICTOR, RIGI, RILPL2, RIN3, RIPOR2, RLF, RNASE6, RNASET2, RNF10, RNF13, RNF149, RNF19B, RNF213, RNF24, RNF44, RNMT, RNPEPL1, ROCK1, RSAD2, RSBN1, RSBN1L, RSRP1, RTN3, RUBCNL, RYBP, S100A11, S100A12, S100A4, S100A6, S100A8, S100A9, S100P, S1PR4, SAMD9, SAMD9L, SAMHD1, SAMSN1, SAT1, SBNO2, SCAF11, SCLT1, SDCBP, SEC14L1, SECTM1, SEL1L, SELL, SELPLG, SEMA4A, SERF2, SERINC3, SERPINA1, SERPINA11, SERPINA12, SERPINB1, SET, SETX, SF3B1, SFPQ, SGK1, SH3BGRL, SH3BGRL3, SH3BP5, SH3GLB1, SH3KBP1, SHISA5, SHKBP1, SHOC2, SIGLEC10, SIPA1, SIPA1L1, SIRPA, SIRPB1, SKIL, SLA, SLC12A6, SLC12A9, SLC15A4, SLC25A3, SLC25A37, SLC2A3, SLC31A2, SLC38A2, SLC3A2, SLC40A1, SLC43A2, SLC44A2, SLC6A6, SLK, SLPI, SMAP2, SMCHD1, SMG1, SNAPC1, SNRK, SNX10, SNX27, SNX3, SNX6, SOD2, SORL1, SOS2, SP100, SP110, SP3, SPAG9, SPATA13, SPEN, SPG21, SPI1, SPP1, SQOR, SQSTM1, SRGN, SRPK1, SRPK2, SRRM1, SRRM2, SRSF2, SRSF3, SRSF5, SRSF9, SSH2, ST8SIA4, STAG2, STAT1, STAT2, STAT3, STAT5B, STAT6, STK10, STK17A, STK17B, STK38, STK4, STK40, STX10, STX11, STX3, STX6, STX7, STXBP2, SULF2, SUMO2, SUPT4H1, SUSD6, SYAP1, SYK, SYNE1, SYNE2, TACC1, TACC3, TAGAP, TAGLN2, TALDO1, TANC2, TANK, TAOK1, TAP1, TAPBP, TAX1BP1, TBC1D1, TBC1D10C, TBC1D14, TBL1XR1, TBXAS1, TECPR2, TET2, TFEB, TGFB1, TGFBR2, TGM2, THBD, THEMIS2, TIMP1, TKT, TLE3, TLE4, TLN1, TLR2, TLR4, TLR6, TLR8, TM9SF2, TM9SF3, TMBIM6, TMEM123, TMEM140, TMEM154, TMEM165, TMEM258, TMEM43, TMEM71, TMEM91, TMF1, TMOD3, TMSB10, TMSB4X, TMX4, TNFAIP2, TNFAIP3, TNFAIP6, TNFRSF10C, TNFRSF14, TNFRSF1A, TNFRSF1B, TNFSF10, TNFSF13B, TNIP1, TOB1, TOP1, TP53I11, TPI1, TPM3, TPM4, TPP1, TPR, TPT1, TRABD, TRAFD1, TRANK1, TRAPPC1, TREM1, TRIB1, TRIM22, TRIM25, TRIM33, TRIM38, TRIM48, TRIP12, TRIR, TRMT112, TSC22D3, TSC22D4, TSEN34, TSPAN14, TSPO, TTC1, TUBA1A, TUBA1B, TUBA4A, TUBB4B, TUT4, TUT7, TXN, TXNIP, TYMP, TYROBP, TZMP1, UBA52, UBALD2, UBB, UBC, UBE2B, UBE2D1, UBE2D3, UBE2J1, UBE2L6, UBE2R2, UBE2W, UBN1, UBR2, UGP2, ULK1, UNC13D, UNC93B1, UPP1, USP10, USP15, USP3, USP32, USP34, USP9X, VAMP2, VAPA, VASP, VCPIP1, VEGFA, VIM, VKORC1, VMP1, VNN1, VNN2, VPS37B, VPS4B, VPS8, VSIR, WARS1, WAS, WASF2, WDR1, WDR82, WIPF1, WNK1, WSB1, WTAP, XAF1, XPO6, XRN1, XRN2, YBX1, YIPF3, YIPF4, YME1L1, YPEL3, YWHAB, YWHAZ, YY1, ZBED11, ZC3H11A, ZC3HAV1, ZCCHC2, ZDHHC18, ZEB2, ZFAND5, ZFP36, ZFP36L1, ZFP36L2, ZFYVE16, ZMAT2, ZNF106, ZNF207, ZNF267, ZNF281, ZNF292, ZNF467, ZNF638, ZNF652, ZNFX1, ZYX

Column: 41698_2025_1085_MOESM2_ESM.xlsx-Table_S3-Unnamed_7
Genes (1244): ABCA1, ABCG1, ABHD2, ABTB1, ACAA1, ACAP1, ACAP2, ACOX1, ACSL1, ACSL4, ACTB, ACTG1, ACTN1, ACTR2, ACTR3, ADAM19, ADAM8, ADAR, ADD3, ADGRE2, ADGRG3, ADM, ADPGK, AFF1, AFF4, AFTPH, AGO4, AGTPBP1, AGTRAP, AHCTF1, AIF1, AKAP13, AKNA, ALDOA, ALOX5, ALOX5AP, ALPK1, ALPL, AMPD2, ANKRD12, ANKRD13A, ANKRD44, ANP32A, ANPEP, ANXA1, ANXA11, ANXA3, APAF1, APBB1IP, APLP2, APMAP, APOBEC3A, APOL2, APOL6, AQP9, ARAP1, ARF5, ARG1, ARHGAP15, ARHGAP18, ARHGAP25, ARHGAP26, ARHGAP27, ARHGAP30, ARHGAP4, ARHGAP45, ARHGAP9, ARHGDIA, ARHGDIB, ARHGEF2, ARHGEF40, ARID1A, ARID3A, ARL6IP5, ARPC1B, ARPC3, ARPC4, ARRB2, ARRDC3, ASAH1, ASAP1, ASH1L, ATF4, ATF6, ATG3, ATM, ATP11B, ATP2A3, ATP2B1, ATP5F1E, ATP5MJ, ATP6V0B, ATP6V0E1, ATP6V1A, ATP6V1B2, ATP6V1E1, ATP6V1F, ATP6V1G1, ATXN1, B2M, B3GNT5, B4GALT5, BACH1, BASP1, BAZ1A, BAZ2A, BAZ2B, BCL2A1, BCL3, BCL6, BEST1, BHLHE40, BID, BIN2, BLTP1, BMP2K, BNIP2, BNIP3L, BOD1L1, BRD2, BRI3, BSG, BST1, BTG1, BTG2, BTN3A1, BTN3A2, BZW1, C16orf54, C19orf38, C1orf162, C1orf56, C3AR1, C5AR1, C6orf62, C9orf72, CAB39, CALHM6, CALM1, CALM2, CAMK1D, CAMK2G, CAMKK2, CANX, CAP1, CAPZB, CARD16, CARD8, CARS2, CASP1, CASP4, CASP8, CAST, CCDC71L, CCDC88B, CCL4, CCM2, CCND3, CCNDBP1, CCNH, CCNI, CCNL1, CCPG1, CCR1, CCRL2, CD14, CD164, CD300A, CD302, CD37, CD44, CD46, CD53, CD55, CD58, CD59, CD63, CD68, CD69, CD74, CD83, CD9, CD93, CDA, CDC42EP3, CDC42SE1, CDC42SE2, CDKN2D, CEBPD, CELF2, CEP170, CEP63, CFD, CFL1, CFLAR, CFP, CHCHD2, CHD1, CHD2, CHD9, CHMP4B, CHMP5, CIB1, CKAP4, CLCN7, CLEC2B, CLEC4A, CLEC4D, CLEC4E, CLEC7A, CLIC1, CLK1, CMIP, CMTM2, CMTM6, CNN2, CNPY3, CNTNAP3, CORO1A, COTL1, COX8A, COXFA4L3, CPD, CPPED1, CPQ, CR1, CREB5, CREBRF, CREM, CRISPLD2, CRLF3, CSF2RB, CSF3R, CSGALNACT2, CSK, CSNK1A1, CSNK1G2, CSRNP1, CST3, CST7, CSTA, CSTB, CTBS, CTDSP1, CTSC, CTSD, CTSS, CTSZ, CUX1, CXCL16, CXCL8, CXCR1, CXCR2, CXCR4, CYB5R4, CYBA, CYBB, CYBC1, CYFIP2, CYLD, CYP4F3, CYRIA, CYRIB, CYSTM1, CYTH4, CYTIP, DAD1, DAPK2, DAPP1, DARS1, DBNL, DDIT3, DDIT4, DDX17, DDX3X, DDX5, DDX60, DDX60L, DEDD2, DEF6, DEFA3, DEK, DENND10, DENND3, DGAT2, DHRS7, DICER1, DNAJA1, DNAJB1, DNAJC3, DOCK2, DOCK4, DOCK5, DOCK8, DOK3, DPEP2, DRAP1, DSC2, DSE, DTX3L, DUSP1, DUSP2, DUSP6, DYNC1LI1, DYNLL1, DYSF, E2F3, ECE1, EEF1A1, EFHD2, EGR1, EGR3, EHBP1L1, EHD1, EIF1, EIF1AY, EIF2AK2, EIF2S3, EIF4A1, EIF4A2, EIF4A3, EIF4E3, EIF4G2, EIF5, ELF1, ELL2, ELOVL5, EMB, EML4, EMP3, ENO1, ENTPD1, EPB41, EPSTI1, ERBIN, ERGIC1, ERICH1, ERO1A, ETF1, ETS2, ETV6, EVI2A, F11R, F5, FAM107B, FAM50A, FAM8A1, FAR1, FAS, FAU, FBXL5, FCAR, FCER1G, FCGR1A, FCGR2A, FCGR2B, FCGR3A, FCGR3B, FCGRT, FCN1, FERMT3, FES, FFAR2, FGD3, FGD4, FGL2, FGR, FKBP1A, FKBP5, FKBP8, FLNA, FLOT1, FLOT2, FNDC3B, FNIP1, FOS, FOSB, FOSL2, FOXO3, FPR1, FPR2, FRAT1, FRAT2, FTH1, FTL, FURIN, FUS, FYB1, G0S2, G3BP2, G6PD, GABARAP, GABARAPL1, GABARAPL2, GADD45B, GAPDH, GAPT, GAS7, GBE1, GBP1, GBP2, GBP4, GBP5, GCA, GCC2, GIMAP4, GK, GLIPR1, GLIPR2, GLT1D1, GLUL, GMFG, GMIP, GNAI2, GNAQ, GNAS, GNB1, GNB2, GNG10, GNG2, GNPDA1, GPBP1, GPCPD1, GPR155, GPR65, GPSM3, GPX1, GPX4, GRAMD1A, GRINA, GRK2, GRK6, GRN, GSN, GSTK1, GSTO1, GTF2I, GUK1, GYG1, H2AC6, H2AZ1, H3-3A, HCAR2, HCK, HCLS1, HCST, HEBP2, HECA, HELZ2, HERC5, HEXIM1, HIF1A, HIPK3, HK2, HK3, HLA-A, HLA-B, HLA-C, HLA-DRA, HLA-E, HLA-F, HMGB2, HNRNPA2B1, HNRNPA3, HNRNPC, HNRNPF, HNRNPH1, HNRNPH3, HNRNPU, HPCAL1, HRH2, HSH2D, HSP90AA1, HSP90AB1, HSPA1A, HSPA6, HYCC2, ICAM1, ICAM3, IDS, IER2, IER3, IER5, IFI16, IFI35, IFI44, IFI44L, IFI6, IFIH1, IFIT1, IFIT2, IFIT3, IFIT5, IFITM1, IFITM2, IFITM3, IFNAR2, IFNGR1, IFNGR2, IFRD1, IGF2R, IGSF6, IK, IKBIP, IKZF1, IL13RA1, IL16, IL17RA, IL18R1, IL18RAP, IL1B, IL1R2, IL1RAP, IL2RG, IL4R, IL6R, IMPDH1, INKA2, INPP5D, IQGAP1, IQGAP2, IQSEC1, IRAG1, IRAG2, IRAK1, IRAK3, IRF1, IRF2, IRF2BP2, IRF7, IRS2, ISG15, ISG20, ITCH, ITGAM, ITGAX, ITGB2, ITM2B, ITPK1, ITPR2, IVNS1ABP, JAK3, JAML, JARID2, JDP2, JMJD1C, JOSD1, JPT1, JUN, JUNB, JUND, KAT6A, KATNBL1, KCNJ15, KCNJ2, KCTD12, KDM2A, KDM3A, KDM5A, KDM6B, KDM7A, KIAA0040, KIAA0319L, KIF13A, KIF1B, KIF5B, KLF13, KLF2, KLF3, KLF6, KLF7, KLHL2, KMT2C, KMT2E, KPNA4, KPNB1, KRAS, KREMEN1, KRT23, LAMP1, LAMTOR1, LAMTOR4, LAMTOR5, LAPTM5, LAT2, LBR, LCP1, LCP2, LDHA, LENG8, LGALS3, LGALS9, LILRA2, LILRA5, LILRB3, LIMD2, LIMK2, LIMS1, LITAF, LMBRD1, LMNB1, LPAR2, LPCAT1, LPCAT2, LPGAT1, LPIN2, LRCH4, LRG1, LRP10, LRRC25, LRRFIP1, LRRK2, LSP1, LST1, LTA4H, LTB, LTB4R, LY96, LYN, LYSMD2, LYST, LYZ, MACF1, MACROH2A1, MAN1A1, MAP1LC3B, MAP2K3, MAP3K1, MAP3K2, MAP3K3, MAP4K4, MAP7D1, MAPK1, MAPK14, MAPK3, MAPKAPK2, MARCKS, MARCKSL1, MARK2, MAST3, MBNL1, MBOAT7, MBP, MCEMP1, MCL1, MCTP2, MDM2, MDM4, MEF2A, MEFV, MEGF9, METTL9, MGAM, MGAT1, MIDN, MIER1, MIF, MIMS1, MKNK1, MKNK2, MLF2, MME, MMP25, MMP9, MNDA, MORC3, MPEG1, MPHOSPH8, MPP1, MPZL3, MS4A6A, MSL1, MSL3, MSN, MSRB1, MTHFS, MVP, MX1, MX2, MYADM, MYD88, MYH9, MYL6, MYLIP, MYO1F, N4BP1, N4BP2L2, NABP1, NACA, NAGK, NAIP, NAMPT, NAPA, NARF, NBEAL2, NBN, NBPF10, NBPF15, NCF1, NCF2, NCF4, NCOA1, NCOA4, NDRG1, NEDD9, NFAM1, NFAT5, NFE2, NFE2L2, NFIL3, NFKB2, NFKBIA, NFKBIZ, NHERF1, NIBAN1, NIN, NINJ1, NIPBL, NLRP12, NMI, NOP10, NOTCH1, NOTCH2, NPC2, NPL, NQO2, NR4A2, NRBF2, NSFL1C, NSMAF, NT5C3A, NUB1, NUFIP2, NUMB, NUP214, NUP58, OAS1, OAS3, OASL, OAZ1, OAZ2, OGA, OGFR, OGFRL1, OLR1, ORAI2, OSBPL8, OSCAR, OSM, OST4, P2RY13, P4HA1, PABPC1, PACSIN2, PADI2, PADI4, PAG1, PAK2, PAPOLA, PARP10, PARP14, PARP8, PARP9, PBX2, PBXIP1, PCNX1, PDCD4, PDE4B, PDXK, PELI1, PER1, PFKFB3, PFKFB4, PFN1, PGAM1, PGD, PGGHG, PGK1, PGLYRP1, PGS1, PHACTR1, PHC2, PHF12, PHF20L1, PHF21A, PHOSPHO1, PIAS1, PICALM, PIK3AP1, PIK3CB, PIK3CD, PIK3R5, PIM1, PIP4P2, PISD, PITPNA, PJA2, PKM, PKN2, PLAU, PLAUR, PLBD1, PLCB2, PLEK, PLEKHB2, PLIN2, PLIN3, PLK3, PLP2, PLSCR1, PLXDC2, PLXNC1, PNISR, PNPLA2, PNRC1, POLR2A, POR, PPDPF, PPIF, PPP1CA, PPP1CB, PPP1R10, PPP1R12A, PPP1R15A, PPP1R15B, PPP2R5A, PPP3R1, PPP4R1, PPP4R2, PPT1, PRDX5, PRELID1, PREX1, PRKAR1A, PRKCB, PRKCD, PRKDC, PRMT2IP, PROK2, PRRC2C, PSAP, PSD4, PSMA7, PSMB3, PSMB8, PSMB9, PSME1, PSME2, PSTPIP1, PTAFR, PTBP3, PTEN, PTGES3, PTGS2, PTK2B, PTMA, PTPN12, PTPN6, PTPRC, PTPRE, PTPRJ, PTTG1IP, PXN, PYCARD, PYGL, QKI, QPCT, R3HDM4, RAB11FIP1, RAB14, RAB18, RAB1A, RAB21, RAB24, RAB27A, RAB31, RAB32, RAB3D, RAB5A, RAB5C, RAB5IF, RAB7A, RABAC1, RAC1, RAC2, RAD21, RALB, RALBP1, RALGDS, RANBP2, RAP1A, RAP1B, RARA, RASGRP2, RASGRP4, RASSF2, RASSF3, RASSF5, RBCK1, RBL2, RBM23, RBM25, RBM39, RBM8A, RBP7, RBPJ, RCSD1, REL, REPS2, RERE, RESF1, RFFL, RFLNB, RGL4, RGS14, RGS18, RGS19, RGS2, RHOA, RHOG, RICTOR, RIGI, RILPL2, RIN3, RIPOR2, RLF, RNASE6, RNASET2, RNF10, RNF13, RNF149, RNF19B, RNF213, RNF24, RNF44, RNMT, RNPEPL1, ROCK1, RSAD2, RSBN1, RSBN1L, RSRP1, RTN3, RUBCNL, RYBP, S100A11, S100A12, S100A4, S100A6, S100A8, S100A9, S100P, S1PR4, SAMD9, SAMD9L, SAMHD1, SAMSN1, SAT1, SBNO2, SCAF11, SCLT1, SDCBP, SEC14L1, SECTM1, SEL1L, SELL, SELPLG, SEMA4A, SERF2, SERINC3, SERPINA1, SERPINB1, SET, SETX, SF3B1, SFPQ, SGK1, SH3BGRL, SH3BGRL3, SH3BP5, SH3GLB1, SH3KBP1, SHISA5, SHKBP1, SHOC2, SIGLEC10, SIPA1, SIPA1L1, SIRPA, SIRPB1, SKIL, SLA, SLC12A6, SLC12A9, SLC15A4, SLC25A3, SLC25A37, SLC2A3, SLC31A2, SLC38A2, SLC3A2, SLC40A1, SLC43A2, SLC44A2, SLC6A6, SLK, SLPI, SMAP2, SMCHD1, SMG1, SNAPC1, SNRK, SNX10, SNX27, SNX3, SNX6, SOD2, SORL1, SOS2, SP100, SP110, SP3, SPAG9, SPATA13, SPEN, SPI1, SPP1, SQOR, SQSTM1, SRGN, SRPK1, SRPK2, SRRM1, SRRM2, SRSF2, SRSF3, SRSF5, SRSF9, SSH2, ST8SIA4, STAG2, STAT1, STAT2, STAT3, STAT5B, STAT6, STK10, STK17A, STK17B, STK38, STK4, STK40, STX10, STX11, STX3, STX6, STX7, STXBP2, SULF2, SUMO2, SUPT4H1, SUSD6, SYAP1, SYK, SYNE1, SYNE2, TACC1, TACC3, TAGAP, TAGLN2, TALDO1, TANC2, TANK, TAOK1, TAP1, TAPBP, TAX1BP1, TBC1D1, TBC1D10C, TBC1D14, TBL1XR1, TBXAS1, TECPR2, TET2, TFEB, TGFB1, TGFBR2, TGM2, THBD, THEMIS2, TIMP1, TKT, TLE3, TLE4, TLN1, TLR2, TLR4, TLR6, TLR8, TM9SF2, TM9SF3, TMBIM6, TMEM123, TMEM140, TMEM154, TMEM165, TMEM258, TMEM43, TMEM71, TMEM91, TMF1, TMOD3, TMSB10, TMSB4X, TMX4, TNFAIP2, TNFAIP3, TNFAIP6, TNFRSF10C, TNFRSF14, TNFRSF1A, TNFRSF1B, TNFSF10, TNFSF13B, TNIP1, TOB1, TOP1, TP53I11, TPI1, TPM3, TPM4, TPP1, TPR, TPT1, TRABD, TRAFD1, TRANK1, TRAPPC1, TREM1, TRIB1, TRIM22, TRIM25, TRIM33, TRIM38, TRIP12, TRIR, TRMT112, TSC22D3, TSC22D4, TSEN34, TSPAN14, TSPO, TUBA1A, TUBA1B, TUBA4A, TUBB4B, TUT4, TUT7, TXN, TXNIP, TYMP, TYROBP, TZMP1, UBA52, UBALD2, UBB, UBC, UBE2B, UBE2D1, UBE2D3, UBE2J1, UBE2L6, UBE2R2, UBE2W, UBN1, UBR2, UGP2, ULK1, UNC13D, UNC93B1, UPP1, USP10, USP15, USP3, USP32, USP34, USP9X, VAMP2, VAPA, VASP, VCPIP1, VEGFA, VIM, VKORC1, VMP1, VNN1, VNN2, VPS37B, VPS4B, VPS8, VSIR, WARS1, WAS, WASF2, WDR1, WDR82, WIPF1, WNK1, WSB1, WTAP, XAF1, XPO6, XRN1, XRN2, YBX1, YIPF3, YIPF4, YME1L1, YPEL3, YWHAB, YWHAZ, YY1, ZBED11, ZC3H11A, ZC3HAV1, ZCCHC2, ZDHHC18, ZEB2, ZFAND5, ZFP36, ZFP36L1, ZFP36L2, ZFYVE16, ZMAT2, ZNF106, ZNF207, ZNF267, ZNF281, ZNF292, ZNF467, ZNF638, ZNF652, ZNFX1, ZYX

Column: 41698_2025_1085_MOESM2_ESM.xlsx-Table_S4-Supplementary_Table_4_The_marker_genes_of_neutrophil_subclusters_in_PBMC_of_16_PDAC_patients_and_4_healthy_volunteers
Genes (527): ACAP1, ACKR4, ACSL1, ACSL4, ACTB, ADAR, ADD3, ADGRE2, AGFG1, AGTPBP1, AIF1, ALDOA, ALOX5, ALOX5AP, ALPK1, AMD1, AMPD2, ANKRD12, ANPEP, ANXA3, AP5B1, APAF1, APLP2, APMAP, APOBEC3A, APOL2, APOL6, ARG1, ARHGAP25, ARHGAP26, ARHGAP4, ARHGEF40, ARID3A, ARRB2, ATF6, ATG3, ATM, ATP11B, ATP2A3, ATP2B1, ATP5F1E, ATP5MJ, ATP6V1A, ATP6V1B2, ATP6V1G1, B2M, BACH1, BAZ1A, BAZ2A, BCL3, BCLAF1, BID, BLOC1S1, BLTP1, BNIP2, BRI3, BST1, BTG2, C19orf38, C1orf56, CAB39, CALM1, CAMK1D, CAMKK2, CAMP, CAP1, CARD16, CARS2, CASP1, CASP4, CAT, CCDC88B, CCNL1, CCPG1, CCR1, CD44, CD46, CD53, CD55, CD58, CD93, CDA, CDV3, CEP63, CFD, CFL1, CFP, CHD1, CHMP5, CKAP4, CKLF, CLEC2B, CLEC4D, CLEC4E, CLEC7A, CMTM2, CORO1A, CPPED1, CR1, CREBRF, CRISPLD2, CSF2RB, CSGALNACT2, CSRNP1, CST3, CST7, CSTA, CSTB, CTDSP1, CTSD, CXCL16, CXCL8, CXCR1, CXCR2, CXCR4, CYBA, CYFIP2, CYLD, CYP4F3, CYTH4, DAPK2, DAPP1, DBNL, DDX3X, DDX60L, DHRS7, DIAPH1, DICER1, DNAJA1, DOCK5, DPEP2, DRAP1, DTX3L, DUSP1, DUSP6, DYNC1LI1, DYSF, EFHD2, EHBP1L1, EHD1, EIF2AK2, EIF4G2, EIF5, ELF1, EMB, EMP3, ERBIN, ERGIC1, ETV6, F5, FAM107B, FAR1, FAS, FCAR, FCGR1A, FCGR2A, FCN1, FERMT3, FFAR2, FGD4, FGR, FKBP1A, FKBP5, FLNA, FOS, FOSB, FTH1, FUS, FYB1, FYB2, G0S2, G6PD, GAPDH, GBP1, GBP2, GBP5, GIMAP4, GK, GLIPR2, GLRX, GNAI3, GNAQ, GNAS, GNG2, GPCPD1, GRINA, GRK6, GRN, GTF2I, GYG1, H2AC6, H2BC21, H3-3B, HCAR3, HEBP2, HELZ2, HERC5, HLA-A, HLA-B, HLA-C, HLA-E, HLA-F, HMGB2, HNRNPC, HSH2D, HSP90AA1, HSPA1A, HSPA5, HYCC2, IDI1, IER2, IFI16, IFI44L, IFI6, IFIT1, IFIT2, IFIT3, IFIT5, IFITM1, IFITM3, IFRD1, IGSF6, IL13RA1, IL17RA, IL18RAP, IL1R2, IL1RAP, IL1RN, IL2RG, IL4R, INKA2, IQGAP2, IRAK3, IRF1, IRF2, IRF7, IRF9, IRS2, ISG15, ISG20, ITGAM, ITPK1, IVNS1ABP, JAK3, JMJD1C, JUNB, JUND, KATNBL1, KCNJ15, KDM6B, KDM7A, KIAA0040, KIF1B, KLF13, KMT2C, LAMTOR1, LAMTOR4, LAMTOR5, LBR, LCP2, LGALS9, LILRA5, LIMD2, LIMK2, LPCAT2, LPGAT1, LRRC25, LRRFIP1, LSP1, LTB4R, LY96, LYN, LYZ, MAP4K4, MAPK14, MARCKS, MBD2, MBNL1, MBP, MCEMP1, MCTP2, MEGF9, METTL9, MGAM, MIDN, MME, MMP9, MPZL1, MSL3, MX1, MX2, MYH9, MYL12A, MYL6, NABP1, NAPA, NBEAL2, NBPF10, NCF1, NCF4, NCOA1, NCOA4, NFE2L2, NFKBIA, NIBAN1, NINJ1, NLRP12, NMI, NQO2, NR3C1, NTNG2, NUB1, NUMB, OAZ1, OAZ2, ORAI2, P2RY13, PADI4, PARP14, PARP9, PBX2, PBXIP1, PCBP2, PCNX1, PDCD4, PDE4B, PFN1, PGAM1, PGD, PGGHG, PGLYRP1, PIGX, PIK3AP1, PJA2, PLAUR, PLBD1, PLEK, PLEKHO1, PLK3, PLP2, PLSCR1, PNPLA2, PNRC1, PPP1R12A, PPP1R15A, PPP2R5A, PPP2R5C, PPP4R1, PPT1, PRAM1, PRDX5, PRELID1, PRKCD, PRMT2IP, PROK2, PSAP, PSMA7, PSMB8, PSMB9, PSME1, PTAFR, PTGS2, PTK2B, PTMA, PTPN12, PTPRC, PYGL, QKI, QPCT, RAB11FIP1, RAB18, RAB27A, RAB5IF, RAC1, RAP1A, RBL2, RBM25, RBP7, RBPJ, REEP5, RFLNB, RGL4, RGS18, RICTOR, RIGI, RILPL2, RNASET2, RNF10, RNF13, RNF19B, RNF213, RNPEPL1, RSAD2, RSRP1, RTN3, RYBP, S100A12, S100A4, S100A6, S100A8, S100A9, S100P, SAMD9, SAMD9L, SAMSN1, SAT1, SBNO2, SCAF11, SCLT1, SCO2, SEC14L1, SEC62, SECTM1, SELL, SERF2, SERPINA1, SETX, SGK1, SH3BGRL3, SH3BP2, SHISA5, SIPA1L1, SLC11A1, SLC15A4, SLC25A37, SLC2A3, SLC37A3, SLC40A1, SLC43A2, SLC6A6, SLK, SMAP2, SMCHD1, SNX27, SNX3, SNX6, SOD2, SORL1, SOS2, SP100, SP110, SPAG9, SQSTM1, SRPK1, SRRM2, SRSF9, SSH2, ST8SIA4, STAT1, STAT2, STK17B, STK38, STK40, STX10, STX11, SUSD6, SYNE1, SYNE2, TAGAP, TAGLN2, TAP1, TAPBP, TDP2, TET2, TGFB1, THEMIS2, TKT, TLR2, TMEM123, TMEM154, TMEM91, TMSB10, TMSB4X, TMX4, TNFAIP2, TNFRSF1A, TNFRSF1B, TNFSF10, TNFSF13B, TOB1, TP53I11, TPR, TRANK1, TRAPPC1, TREM1, TRIM22, TRIM25, TRIM38, TRIM48, TSC22D3, TSPO, TUBA4A, TUT7, TXN, TXNIP, TYMP, TZMP1, UBE2D1, UBE2L6, UBL5, UBN1, UBR2, ULK1, UPP1, USP10, USP15, USP3, VAMP2, VAPA, VCL, VIM, VMP1, VNN2, WARS1, WNK1, WSB1, XAF1, XRN1, XRN2, YWHAB, ZC3HAV1, ZCCHC2, ZFP36, ZFP36L2, ZNF106, ZNF281, ZNFX1
